Paper: PMC3060854
Source: Rummagene, which extracts columns of genes from supplementary tables. Genes are given as human symbols even where the study used another organism, and not in the table's order.

Column: 1477-5956-9-11.nxml--Gene_symbol
Caption: 7.5 (Primer Biosoft International). All the information on the primers is listed in Table **3**  The primers used for real-time RT-PCRANXA2ANXA5PRDX1TPM1CALB1ENO1ANXA1HSPB1MYLPFTRIM27.2EXFABPGAPDH
Genes (10): MYL11 PRDX1 GAPDH ANXA2 ANXA5 HSPB1 CALB1 ANXA1 TPM1 ENO1
